Paper: PMC11869128
Gene lists read by software from the paper's tables and supplementary files (Rummagene). Names were converted to human gene symbols, whatever the organism studied; row order is not kept.

Column: oc4c01991_si_001.pdf-17-Assay
Genes (20): F3, CLIC1, ATP5PF, F12, ELSPBP1, C9, F8, PRB3, ENPP3, GPANK1, DIO2, C3, F7, C6, C6orf47, C4A, F5, F2, PLEKHM1, F9
